Gene lists read by software from the paper's tables and supplementary files (Rummagene). Names were converted to human gene symbols, whatever the organism studied; row order is not kept.

Genes (277): AARSD1, ABCE1, ABT1, ACOX1, ACTR2, ADNP, AFF1, AFF4, AHCY, AIMP2, AP1G1, AP1M1, AP2B1, ARFGEF1, ARL6IP5, ARPC2, ARPC3, ARPC4, BAG6, BRCA1, BSCL2, BTF3L4, BTRC, CAND1, CBS, CCNDBP1, CCT6A, CDC14A, CDC37, CDK2, CDK9, CEBPE, CEBPG, CEBPZ, CHMP6, CKS2, CLN3, CLN5, COX5A, CSNK2B, CUL1, CUL2, CUL3, CUL5, DAZAP2, DCP2, DDX18, DDX21, DDX24, DDX27, DDX31, DDX49, DDX5, DDX52, DDX54, DDX55, DDX56, DHX15, DIS3, DISC1, DKC1, DNMT3L, DOT1L, EAF1, EAF2, EBNA1BP2, ECT2, EDEM1, EEF1A1, EEF1G, EEF2K, EGFR, EIF2A, EIF2AK2, EIF3A, EIF3B, EIF3E, ELL, ELL2, EMG1, EP300, ERO1B, ESR1, ESR2, FABP9, FADD, FBXO25, G3BP2, GCH1, GCN1, GIT1, GLRA2, GNL3, GRWD1, GSTK1, GTPBP4, H1-10, H2AX, H4C1, HAO1, HDAC11, HDAC5, HDGF, HEMK2, HIBCH, HIRA, HNRNPM, HNRNPU, HSPA5, HSPB8, IDE, IFT54, IKBKG, ILK, IMP3, IMP4, INO80, IPO13, IPO5, IPO7, IPO9, IRAK3, ISG15, ITGB3BP, KMT2A, KRR1, KRT15, LPXN, LSM2, LYAR, MAK16, MCM2, MCM5, MDC1, MED26, MEMO1, MEPCE, MKS1, MLLT1, MLLT10, MLLT3, MLLT6, MMS19, MPHOSPH10, MRTO4, MYC, NAT10, NCK1, NDEL1, NEMF, NIP7, NMD3, NME2, NOB1, NOC2L, NOC3L, NOC4L, NOL10, NOL6, NOM1, NOP56, NOP58, NPM1, NR3C1, NSA2, NVL, OTUB1, PABPC1, PARP2, PDCD11, PDIA4, PES1, PGR, PIAS4, PIN1, PLS1, PMM2, PNO1, POLR1C, POLR1E, POLR2A, POLR2G, POLR3A, POLR3B, POLR3C, POLR3F, POLR3G, POP4, PPIF, PPP1CA, PPP1R12A, PRKDC, PSMA4, PSMD4, PWP1, PWP2, RAN, RAP2A, RBM19, RBM28, RBM34, RCL1, RGPD5, RHOB, RIC8A, RNPS1, RPA2, RPF1, RPF2, RPIA, RRP8, RSL24D1, SAP18, SC5D, SKP1, SMARCB1, SMU1, SMURF1, SNF8, SON, SPACA9, SPTAN1, SRR, SRSF1, SRSF11, SRSF5, SS18, SSRP1, STAT1, STK4, SUMO1, SUMO2, SUMO4, SUPT5H, SURF4, SYNC, TAB1, TAF9, TBL3, TCERG1, TCF4, TERF1, TERF2, TFPT, THOC1, THOC5, THOC6, TMED9, TP53, TPI1, TPT1, TRA2A, TRIM55, TRMT1, TSR1, TUFM, U2AF1, U2AF2, UBD, UBR5, UNC50, USP36, USPL1, UTP11, UTP15, UTP18, UTP20, UTP23, VASN, VDAC3, VPS28, WDHD1, WDR12, WDR3, WDR36, WDR46, ZHX1
Column: 41467_2017_1326_MOESM5_ESM.xlsx-BioID_Enriched_Annotated-Unnamed_1
Caption: Supplementary Data 2

Genes (431): AARSD1, ABCE1, ABT1, ACOX1, ACTR2, ACTR3B, ADNP, AFF1, AFF4, AFG2A, AHCY, AIMP2, ALYREF, AP1G1, AP1M1, AP2B1, APIP, ARFGEF1, ARHGAP15, ARL6IP5, ARPC1A, ARPC2, ARPC3, ARPC4, ATP5F1C, ATP6V0A4, ATXN1, BAG6, BCS1L, BOP1, BRCA1, BSCL2, BTF3L4, BTRC, BYSL, CAND1, CASK, CBS, CCDC158, CCNDBP1, CCT2, CCT3, CCT6A, CDC14A, CDC37, CDK2, CDK9, CEBPE, CEBPG, CEBPZ, CFL1, CHMP2B, CHMP6, CKS2, CLN3, CLN5, COX5A, CSNK2A1, CSNK2A2, CSNK2B, CTNNB1, CTPS1, CUL1, CUL2, CUL3, CUL5, DAZAP2, DCAF13, DCP2, DDX10, DDX18, DDX21, DDX24, DDX27, DDX31, DDX49, DDX5, DDX52, DDX54, DDX55, DDX56, DHX15, DIS3, DISC1, DKC1, DNMT3L, DOT1L, DYNLT2B, DYRK3, EAF1, EAF2, EBNA1BP2, ECT2, EDEM1, EEF1A1, EEF1G, EEF2K, EGFR, EIF1AX, EIF2A, EIF2AK2, EIF3A, EIF3B, EIF3E, EIF4A2, EIF4E2, EIF5A, EIF6, ELL, ELL2, EMG1, EP300, ERO1B, ESR1, ESR2, EXOSC9, FABP9, FADD, FBL, FBXO25, FTSJ1, G3BP2, GCH1, GCN1, GDA, GIT1, GLRA2, GNL2, GNL3, GRWD1, GSTK1, GTF3C1, GTPBP4, H1-10, H1-2, H2AC1, H2AC11, H2AX, H2BC13, H2BC3, H3-4, H3C15, H4C1, HAO1, HDAC11, HDAC5, HDGF, HEMK2, HIBCH, HIRA, HNRNPM, HNRNPU, HSP90AB1, HSPA5, HSPB8, IARS1, ICE1, ICE2, IDE, IDO1, IFT54, IKBKG, ILK, IMP3, IMP4, IMPDH1, INO80, IPO13, IPO5, IPO7, IPO9, IRAK3, ISG15, ITGB3BP, KMT2A, KPNA6, KRR1, KRT15, LONRF3, LPXN, LSM2, LSM8, LYAR, MAK16, MAP3K3, MAPK6, MAT1A, MCM2, MCM3, MCM5, MDC1, MDH2, MED15, MED26, MEMO1, MEPCE, MGMT, MKS1, MLLT1, MLLT10, MLLT3, MLLT6, MLXIPL, MMS19, MPHOSPH10, MRPL12, MRPL2, MRPL4, MRTO4, MTIF2, MVD, MVK, MYC, NACA, NAP1L1, NAT10, NAXE, NCK1, NCSTN, NDEL1, NECAB2, NEDD4, NEDD4L, NEMF, NIFK, NIP7, NMD3, NME2, NOB1, NOC2L, NOC3L, NOC4L, NOL10, NOL6, NOM1, NOP56, NOP58, NPM1, NR3C1, NRXN2, NSA2, NT5C2, NVL, ORC1, OTUB1, PABPC1, PAFAH1B3, PARP2, PBLD, PDCD11, PDIA4, PES1, PGD, PGR, PIAS4, PIN1, PITX2, PLS1, PLXNA2, PMM2, PNO1, POLA2, POLE, POLR1C, POLR1E, POLR2A, POLR2B, POLR2C, POLR2D, POLR2F, POLR2G, POLR2J, POLR2L, POLR3A, POLR3B, POLR3C, POLR3F, POLR3G, POP4, PPA1, PPAN, PPIF, PPP1CA, PPP1R12A, PRKAR2A, PRKDC, PRSS23, PSMA4, PSMA6, PSMA7, PSMD2, PSMD4, PTPN23, PUM3, PURA, PWP1, PWP2, RACK1, RAE1, RAN, RAP2A, RBM19, RBM28, RBM34, RCL1, RGPD5, RHOB, RIC8A, RNPS1, RPA2, RPF1, RPF2, RPIA, RPS17, RPS25, RRP12, RRP8, RRP9, RSL24D1, RUVBL1, SAP18, SARS2, SC5D, SDAD1, SEH1L, SEMA4A, SIRT1, SIRT2, SIRT7, SKIC2, SKP1, SLC25A6, SLC26A11, SMARCA5, SMARCB1, SMU1, SMURF1, SNF8, SNU13, SON, SPACA9, SPTAN1, SRM, SRR, SRSF1, SRSF10, SRSF11, SRSF5, SS18, SSRP1, STAT1, STK4, SUMO1, SUMO2, SUMO4, SUPT16H, SUPT5H, SURF4, SYNC, SYNCRIP, SYT1, TAB1, TAF9, TBL3, TCERG1, TCF4, TERF1, TERF2, TERF2IP, TFPT, THNSL2, THOC1, THOC5, THOC6, THRAP3, TMED9, TMEM9B, TNFRSF1B, TOM1L1, TP53, TPI1, TPT1, TRA2A, TRDMT1, TRIM55, TRMT1, TSC22D4, TSR1, TTN, TUFM, TXNDC9, TXNL4A, U2AF1, U2AF2, UBD, UBE2G2, UBQLN4, UBR5, UNC50, UQCC3, USHBP1, USP36, USP39, USPL1, UTP11, UTP14A, UTP14C, UTP15, UTP18, UTP20, UTP23, UTP4, UTRN, VASN, VDAC3, VIM, VPS28, VTN, WDHD1, WDR12, WDR3, WDR36, WDR46, YEATS4, ZFP36L1, ZHX1, ZNF148, ZNF593, ZNF611, ZNF622, ZNRD2
Column: 41467_2017_1326_MOESM5_ESM.xlsx-BioID_Enriched_Annotated-Unnamed_2
Caption: Supplementary Data 2

Paper: PMC5653649
